Gene lists read by software from the paper's tables and supplementary files (Rummagene). Names were converted to human gene symbols, whatever the organism studied; row order is not kept.

Genes (6): TP53, JUN, YY1, SP1, TNFRSF10B, CEBPA
Column: marinedrugs-23-00214.nxml-Table_1-Protein_Name

Paper: PMC12113610
